Paper: PMC11074460
Gene lists read by software from the paper's tables and supplementary files (Rummagene). Names were converted to human gene symbols, whatever the organism studied; row order is not kept.

Column: Table_1.xlsx-Supplementary_Table_S3-Unnamed_0
Genes (1044): NAALADL2, IL2RB, MYZAP, HCFC1R1, PCBP3, HIP1R, MYL5, CCND1, SUGCT, TET3, NUP210, COLQ, ABCD1, PPARG, CYP1B1, CTSZ, BST2, CPEB1, MT2A, NUDT3, CCDC137, LGALS3BP, TCEAL4, CA5B, KIT, APOBEC3G, ITPK1, ETNK2, FBXL8, RGS5, HLA-DPB1, PIK3R1, SEPTIN9, POU6F2, IGFBP3, NAV1, LAMB1, CASP1, MCEMP1, CES4A, NPR1, PSPC1, SERPINA5, PIK3R3, CSF1R, KIFBP, PER3, FSTL3, ATAD3A, S100A12, DOCK9, CDC42EP4, SULT1B1, GADL1, HLA-DRB1, GPC3, BCL3, TOR3A, SLC6A9, TFRC, TARBP1, LCN10, C1QTNF3, ARMCX6, IL32, RSPO3, PPP3CC, RPS6KA4, RABEP2, PRKAG2, PCDHGA10, CXCL10, SCGN, CHRD, TOB2, SLC8A1, ADHFE1, MAFF, SOCS2, RALGAPA2, SPATA18, GNLY, KCNJ5, TMEM35B, GGT5, ARHGAP29, UBA5, TNFRSF6B, LRRC37A3, TAFAZZIN, MARCHF3, TSTD1, CEACAM19, HLA-DQA2, ZHX3, RNF141, GSE1, ADH4, BST1, CLDN1, SERHL2, GLRX2, SLC36A4, LAMA3, TGFBR3, ITGA10, SFRP4, CIITA, MISFA, NUAK1, NCS1, F8, KCNJ8, ACE, EBF4, ABAT, WIPF3, DMAC1, OSTM1, RNF122, TRPA1, CPM, VANGL2, HK3, COL1A2, SH3RF2, OAS1, ANKRD2, ST3GAL5, ADORA3, MOB2, APLN, TRAM1, ACSL1, SLC7A1, ATRNL1, AK5, ADGRL1, EIF5A, SH3RF3, PODXL2, NFKBIZ, RGMB, MDK, SERPINI1, FOLR2, RHOBTB3, RUNX1, TNFRSF11B, FAM50A, PTPRS, GALM, HIPK2, PLEKHB1, MPPED2, TNFRSF8, SCIN, TTYH3, CDA, PPP1CB, LBR, CCL4L1, SUN2, MLXIPL, MT1E, CLDN23, IL18R1, JCAD, ADAMTS4, HBA2, ADRA2C, CDH19, ZFHX4, NACC2, KANK1, ACTA1, ADM, CD69, STOX2, MT1X, PIK3IP1, HLA-DPA1, MMP19, SLCO2A1, PCOLCE2, USP51, MRPL41, EGR2, CNOT8, TMEM37, AOX1, PRKCB, EIF4EBP1, CDK15, IFIT2, LMO7, CCDC50, CHN2, NAMPT, CXCL9, H1-3, TAFA2, PRKCE, MOCOS, SOX13, MBD6, RGS11, USP38, MAP3K7CL, KDELR3, VIM, MGARP, FANCG, KDR, CLEC3A, GCKR, SHC4, GRIA1, MCUR1, BICC1, HDAC9, IRAK3, TWIST2, AFF2, PGAP2, HS6ST3, CCDC106, ABCA1, SCGB3A2, BMP4, HLA-DMB, CABYR, ANO1, OSGIN1, LRCH4, PDPN, ANKRD34A, COMTD1, CD200, ADGRG3, C1QTNF1, PLXNC1, HLA-DQA1, ELL2, TTC13, TIMP4, CTF1, MMP16, ADAMTSL4, EBLN2, CYYR1, CRY2, FADS3, LGI1, MACROD2, PRMT2, NUPR2, HTRA1, MMP3, FAM107A, ASRGL1, IFIT1, GJA5, PLIN5, INSYN1, TMEM187, APCDD1, WTIP, LHFPL6, ARHGAP10, TSSC4, CD4, CEBPD, LAMA2, TP53I11, CCDC42, GAP43, ARSG, ESR1, CNTFR, PI16, CRHBP, CACNB2, NECAB1, MT1M, ACOT2, CCDC3, SRL, ECHDC3, IL1RAP, CRABP2, CCDC71L, AKIRIN1, C1orf21, HLA-DMA, HLA-DRA, UBASH3B, HLF, MXD3, SLC26A4, R3HDM4, CMPK2, PLLP, UBE2D1, TMIGD3, GZMH, SPR, ACADL, NPAS2, TEF, GEM, P2RY13, BLNK, ISLR, FGGY, SLCO4A1, ACOX2, PEDS1-UBE2V1, ANKRD35, CYS1, ZNF521, TACSTD2, SERPINB8, FKBP5, MAP3K6, WHRN, HLA-DQB1, HSP90AB1, NUDT4, PPIP5K1, SSTR5, GSTM2, CKMT2, APLNR, SYT12, GP1BB, ADAMTS8, PPFIBP2, AK3, MEDAG, GLRB, KDM7A, TBC1D8, SLC1A3, STEAP1, DMKN, PLIN4, SLC24A3, PRKAG3, DCLK1, SESN3, RTL3, S100A8, SSC5D, HOMER3, CUEDC1, SLIT3, DNAJC1, FRZB, SAMD9L, GALNTL6, POTEE, CD38, NFKBIB, IL1B, AXIN2, MBOAT2, MYORG, DGKG, TAGAP, THSD7B, MMP2, ERFE, PIK3R6, CD83, LYVE1, SLC11A1, PRSS35, CYP1A1, SBNO2, UBE2J1, SERPINA3, HPR, MFAP4, SLA, EEPD1, CORO6, IGSF10, CCDC200, FAM149A, JAML, CRISPLD2, OAS2, ELOVL7, COPZ2, FMN1, LRG1, CEBPB, PDK4, MUC1, ATP8B3, SPOCK1, NOL7, PLXNB1, GALNT15, ENPP4, PLXNA2, CTNNA3, SAA2, GOLPH3, DNAJB11, CASQ1, ZBTB9, KIAA0513, SREBF1, CFAP61, SPACA9, NLRP3, CREBZF, BTN3A1, KIF22, SLC4A3, TNC, ARMC5, GBP4, LRMDA, RAB20, HLA-DRB3, EDA2R, VCAN, TENT5C, PI15, PRRX2, TMEM61, RBPMS2, TUBA1A, GPX3, ISM1, CHRDL2, AMOT, TPH1, CYSLTR1, EHD3, FAM161B, GZMA, CRIM1, STC2, MX1, GPR26, RIC3, IL1R2, KRT18, TOMM7, LGR5, PKDCC, SLC6A6, BTNL9, PCDHB8, SLC38A1, SLC25A35, RFX2, PLS3, CAP2, GDF15, ADRA1D, XPR1, FBP2, TMOD1, ETV7, TTLL1, PCDH1, PNMA8A, SLC25A25, MMP13, LRRC17, FZD3, GATB, ATP1A2, CDK17, PCGF6, CERCAM, ARSL, PGAM2, CDH2, MYOT, SAT1, PDGFC, CASK, RPUSD1, EFCAB11, IL2RG, CTSD, ADAMTSL1, ADGRB3, ZNF74, POLRMT, BPHL, COL5A3, TRABD, TMT1A, TPGS1, IGSF6, GALNT8, USP35, CNPY4, RAPGEFL1, KCNK3, HS3ST2, THRB, UCHL1, JAG2, ABCC1, S100A10, PHYHIP, GSTM5, GFOD1, CSRNP3, MYLIP, LPL, LRRC37A, CHCHD6, FHIT, RARRES1, DES, TSPAN12, HAAO, UCP2, CABP1, LOC102724560, CRISPLD1, GCHFR, RAB4B, NPIPB3, KLHL32, CRIP1, AKR1C1, MTHFD2, CLIC3, TSKU, LRRC27, ZFP36L2, TOX2, MTTP, IFI44L, LGR6, SLC26A6, RTP4, SYTL3, HACD4, GAL3ST4, TMEM130, OASL, CCDC69, RCC1, BACH2, ARHGAP24, OAS3, AASS, ABHD17A, CD1C, ADAMTS15, CCN5, IFI6, CD74, CNOT12, SLC6A8, GALNT5, NMNAT3, ANTXR1, PLA2G4C, CLMN, PLPP1, STK17B, FXR2, BCL6, MDGA1, PCDH12, LEFTY2, P2RX7, ZDHHC3, CCL8, CHPF, PEG10, C9orf72, TPST2, SLC24A4, TCEAL3, OLFM4, FCER1A, ECM2, LHFPL2, FOXS1, ANKRD6, PIGX, MGAT4C, GADD45B, PNP, CCDC88B, ST3GAL1, RRP1, ARHGAP26, LOC107984142, RCN3, TANC2, PRADC1, BMAL1, ATP11C, KLF9, HEY1, AXL, GPM6B, POPDC1, TYRO3, NXNL2, NMUR1, MICALL2, CCN3, PTCH1, NANOS1, ACADS, GSTO2, RASL11B, ETV1, RIPOR3, FGF1, CORO1B, CCL4, CD55, HPGDS, AMIGO2, CAPN6, TXLNB, YBX3, MC1R, CYTL1, CDH24, KIAA0040, F3, HACE1, ARPC1A, DUSP6, DLGAP1, HP, PPM1J, PIM3, GRIA2, BMX, TRIM36, DAPL1, DCXR, MIDN, SBSPON, ITPKC, SAA1, TCEAL1, B4GALNT4, CNR1, ADGRL3, TCEA3, CSRNP1, HLA-DRB4, CTIF, SYN2, DEPP1, STAC, PDE4B, PODNL1, SLC27A3, C16orf89, ADRA1A, CAMK2B, TAF1A, IGFBP6, HMCN1, SLC39A14, ADAMTS5, SPOCD1, ACADVL, LTC4S, RFTN1, ARRDC2, RAB38, TSC22D2, NUDT17, SLC35G1, PDE2A, GAB3, OMA1, CDH13, PPP5C, CDCA7L, BLOC1S3, HBB, PLSCR4, CLUH, LAMP5, DNER, NFIL3, LRRC45, PLD4, MYH10, KRT86, SNCAIP, IL33R, PTBP2, TRABD2B, RFLNB, FOSL2, HMGA1, RSAD2, ARNT2, NCOR2, PVR, BHLHE41, XG, TASP1, SLC1A5, CNTN1, CCL3, HPCAL1, SLC7A2, SLC12A6, ABCC3, S100A9, EPHB1, GAD1, BHMT2, KCNN3, ELOVL6, CEMIP, SLC1A7, ANGPT1, C1orf162, CIDEC, CCL3L3, ANKRA2, PRSS23, NNMT, PLIN2, RAB11FIP4, CCDC141, CCDC34, UAP1, CRLF1, TRMT9B, GNPNAT1, ACTG2, ZNF667, PLXNA4, ABCC4, CNTN3, SCG5, ADAMTS17, TBL1X, UNC5B, FPGS, PNMA2, AGA, ARG2, AREG, MXI1, CD44, PRND, FAM180A, CYP46A1, GLUL, USP54, STXBP4, C1QTNF7, ISG15, PCLO, DDIT4, MT1A, MAP7, KCNB2, EPHB6, NCF1, ITM2A, BMP1, FST, VWA5A, NSMCE4A, LASP1NB, VCAM1, RPGRIP1L, PITHD1, TEAD2, DCAF12L1, CCL4L2, ADA2, MATN2, RASSF8, RPS6KA2, SMAD6, PNMA8C, CALD1, CRELD1, NFATC4, SYT17, DHCR7, LRP8, MYOCD, ANK3, CATSPERB, KRT17, HPSE2, KIAA1755, DAPK2, TTC39C, PPM1L, VGLL3, CAMKK1, MAOA, ZNF185, ALDH1L1, MPZL2, ABCG2, CPNE4, ACOT1, CDC14A, ZBTB7B, WBP1L, TACR1, ASTN2, FOSL1, TUNAR, DUXA, IFIT3, SLC19A2, FOXO1, ZNRF1, ZNF469, EPHX2, ZBTB16, USP2, SPPL2A, SYNE2, RAB3D, CCDC89, SAMSN1, ABHD5, HBA1, GALNT18, PIM1, TMEM59L, ITGA5, NREP, SERINC4, GLRX, MPZL1, RGMA, CYP4B1, DRC3, POLH, STYXL2, CDKL2, RPGR, PXMP2, BTD, RASL12, PMAIP1, RHOB, ROBO2, PDE4D, VDR, ANPEP, XKR8, RASL10B, TGFB2, RAB27A, TASL, PITPNC1, NHS, CPXM2, ALPL, HS2ST1, LONRF3, FGFR2, SIX4, SRSF2, ERRFI1, ID4, ZNF483, ZNF821, HAPLN1, MYO5B, PKHD1L1, ARHGEF39, BAZ1A, CDKN1A, FGF14, ID1, FNBP4, PREP, SSPN, OGN, COL21A1, RNF149, DMPK, RAPGEF3, SERPINF2, ABCA9, DENND6B, LRRC61, RNF144B, ZNF610, STAC2, OLFML1, RHPN2, ANGPTL1, MPHOSPH9, RHOBTB1, MX2, PNPLA2, ITPRIP, HEXD, IL6ST, SAMHD1, ZNRF3, ECRG4, SLX9, NCALD, ADRA1B, HMG20B, RNASE2, GSG1L, PER2, IL6R, TENM4, DEMA1, SLC7A6, C12orf75, CYB5R5, THNSL1, CYBB, B3GNT7, TMEM100, SLC45A1, SEMA4B, RIMS1, MT1F, NHERF1, TMCC3, PM20D2, LCN6, PAPPA, SCG2, FOLR3, RIN1, NFKBIA, FMOD, GLIPR2, CMPK1, GCNT1, IL4I1, CD52, SLX1A, TP53I13, WSCD2, DYNLL1, MASP1, KLF15, PHPT1, TMEFF2, EDN2, P4HA1, BDH1, CNTNAP3B, IL18RAP, DNAAF2, CD163, LPCAT3, FDXR, PLAAT4, LPCAT1, SCN9A, CAVIN2, CSMD2, TNFAIP6, DNAJB5, LBP, PPP2CA, TMEM165, VILL, RDH10, DGAT2, PSD4, NLGN3, CSDC2, RBM4B, GPNMB, CIART, EPAS1, MXRA5, PREB, RAD51B, DIRAS3, OSMR, NGFR, ADGRG1, WWOX, NOD2, ELN, NSUN2, TRAPPC6A, FCN3, HIF1A, CREB3L1, MLIP, ADPRHL1, MAD2L2, CTHRC1, CYP17A1, CAMK2N1, INHBA, TNFRSF10C, HIF3A, MGST1, RHOT1, FAM20C, C4BPB, PPIL3, HLA-DOA, CX3CR1, PTCHD4, PLXDC1, DHRS1, TSPYL2, CCL3L1, CALHM5, COL7A1, COL10A1, KCNB1, RTL9, GSTT1, PGP, S1PR1, ANGPT4, IL4R, SCN4B, ADAMTS2, PHKA1, SLC7A5, CST6
